Paper: PMC9345398 (part 9 of 14)
Gene lists read by software from the paper's tables and supplementary files (Rummagene). Names were converted to human gene symbols, whatever the organism studied; row order is not kept.

Column: CTM2-12-e886-s007.xlsx-Black_necked_crane-PBMC-Gene
Caption: Table S2. DEGs in cells of different tissues across all species  Click here for additional data file
Genes (1571): WASHC4, PLSCR1, DOCK10, RMND5A, S100A4, DENND10, RPL27, DYNLRB1, DUSP6, DOT1L, F10, WDR73, ITGB1, YPEL5, RHOA, ADRM1, NCOA6, NECAP2, BMP2K, PPP4R2, ZFYVE26, MRPL54, HYCC1, M6PR, SUCLG1, SOS1, JMJD1C, WNT5B, KDM2B, BAG5, UPP1, DNAI3, RPL26, SMARCAD1, NDUFS6, ELK3, ACSF2, ADAM28, ANXA6, CBFB, RAB20, COPB2, STXBP5, IL18, MRPL33, CTSH, UGP2, MSN, GSK3B, NDUFB4, TRIP11, SS18, FGL2, SPCS1, PSME3, RPSA, RNF114, ASAH1, ENDOD1, MTF2, SUSD3, MARCHF8, CNBP, TMOD3, MRPS11, PRPSAP2, HSP90B1, XDH, NDUFS5, SERPINE2, YPEL1, COX6C, SLC27A1, RAB21, MAP4K4, TGIF1, ATP10A, CHST15, FLOT2, SRPK1, BTG1, TEC, VDAC2, RPL6, DNASE2B, TPT1, ATP5MG, LMNB2, TDP2, RAB11FIP2, DAPK1, UBE2L5, CREM, PSAP, SLC25A25, ATP5PO, ARSB, SMARCB1, DEK, GMFB, LY75, HAX1, RAD21, RBMS1, MYC, FRYL, KIF1C, SETD7, TNIP2, RPL21, VAPA, ZSWIM6, ACTR1A, ABRACL, PIK3R1, PTPN22, SCARB2, THOC2, RTN4, MIER1, TUBA4A, CASP8AP2, TMEM255A, NFE2L2, SLC43A2, SETD2, SPAG9, MRPL34, RPL37A, LSM4, PDE8A, PSMC6, ATP5PD, SF3B1, MICAL2, SEPTIN6, CD99, WAC, LRRFIP1, HIKESHI, RHOF, TMX1, HMGN2, SBNO2, NPM1, SRRD, ATP2B1, RAB11A, ITPR3, AOAH, CHTOP, ANKRD26, ARHGAP20, C3, DDOST, DDX3X, CLUH, AHNAK, PSMD3, ARHGDIB, ZDHHC7, TRPV1, PDE3B, EIF3E, CNIH1, BRI3BP, EIF2S3, RGS18, NDUFS3, B3GNT5, IVNS1ABP, PDIA4, EIF3H, TBL1XR1, RPS15A, EBAG9, MTSS1, IL1RAP, ACTR10, FOSL2, OSER1, ZNF706, CAMK2D, TPPP3, UBE2N, FKBP1C, UQCRFS1, IKZF1, CD58, GNL3, BCL2A1, ABCC3, CORO1C, HMGN1, CTSA, ADK, STXBP1, NUP54, SMDT1, OPA1, SPSB1, TIPARP, NUBPL, TOMM70, COX6A1, TMEM50A, HMBS, F13A1, ITK, ZNF292, CCN1, RPL7, COX4I1, NR1H3, SORBS1, DENND2A, HHEX, YWHAB, CHMP6, VCL, ZNF608, MECR, RGS1, JAK1, NUAK1, SRRM1, P4HB, RPIA, NAPG, TAAR1, MYH9, NDUFA8, C5AR1, RAB11B, XPOT, SEPTIN9, CLTC, LARP4B, RPL3, APP, WDR5, IL10, ARHGEF6, SPG11, ATG3, CEP85L, ELF1, STRAP, EEF1D, PLBD1, DCLRE1A, DRAM2, CIRBP, SH3PXD2B, TNFRSF1B, MYO9B, UBTF, KPNA3, APLP2, LASP1, TAB1, ID2, PNRC2, RASA1, DNAJC17, EXOC5, CPNE3, TFPI, PRDX3, RASAL2, SEC63, MED7, RPL19, TOP1, SEC61B, RPS6, NR4A3, NSMCE2, SPG7, NDUFA12, DOK1, TAF12, GSN, PLA2G4A, ANKRD37, MLF2, RPS27A, SNRPC, RPL5, FBXO45, SEC14L1, CENPC, DGKZ, OAT, ANXA1, ZFHX3, NOTCH1, HNRNPA2B1, SRGAP2, USP4, AGL, DDX17, ATP5MC1, NFKBIZ, PIGT, SYS1, PANK3, RAB9A, PSIP1, STARD3NL, RBM5, CD3E, NDRG1, TM9SF2, NDUFB5, GPAT3, ATP6V1H, CTSD, ABHD2, RPS3, NIFK, UBE2Q2, PHF21A, CAST, ELOVL5, LIMD2, GORASP2, PABPC1, TTC14, SH3BGRL, UBR4, ELMO2, MRPL40, ABCA5, RNF139, CWC22, WBP4, PABPC4, RANBP9, RPN1, THAP5, RAN, CSTB, DNAJA1, BZW2, DDRGK1, SF3B6, TMEM39A, FYCO1, CNST, EIF3B, EMC3, ARFGAP3, PIK3CB, SCP2, GP9, CRISPLD2, TMEM208, RPS7, PMP22, PTPN6, HSP90AA1, BAZ1B, VAMP4, NDUFA11, RSRC2, ASAP1, PLEKHO2, H1-0, CANX, CLPX, TACC1, TRAF5, TMEM9B, TAF10, MRPL53, ATP5MC3, MSTO1, EIF3D, STAT3, GPX4, RTRAF, HNRNPA3, IFRD1, MAP3K1, GADD45B, EAPP, STAU2, DPM1, DYTN, PRDX6, ALG2, HIVEP3, PAXIP1, CTSK, CST7, BPI, SPG21, CDK7, RLIM, MAP3K14, RPL24, KMT2C, EML4, PRPSAP1, NAA20, RPL11, KPNB1, UQCRC1, THOC7, UBXN4, SUCLG2, DOCK8, NTAN1, TAGAP, LAMP1, SAR1A, EIF1AY, TCP1, MRAS, TRAF3IP3, OXR1, LARP1B, DST, COX5A, PMM2, GAS7, HRAS, EIF4H, MPC1, PNRC1, SLK, ALCAM, SQOR, CNOT6, MMP9, PHIP, KLF10, RHEB, FNIP1, RUNX3, TRAF3, FEM1B, MRPL44, ING4, PFKP, MYO1C, RAB14, ANO5, RPS5, UQCRC2, DNLZ, PIK3R5, ARID1B, NUCKS1, TM9SF3, SPNS3, ARPC1B, SEC16A, MAFB, GNB1, METRNL, CDC27, ATP5MK, C11orf58, EMC8, DCPH1, BTG2, NDUFA7, PDAP1, RAB10, CSNK1A1, TET2, SPTAN1, HOOK1, SHOC2, HNRNPH1, TIMM17A, LRRC8D, OXCT1, NFS1, PLPP1, IRAG2, PHAF1, RAP1B, GATA3, ANTXR2, FKBP5, LCP2, TVP23B, SRI, XPO6, TNRC6B, NEK6, IL18R1, PPIH, MRPS15, MPL, CHN2, ATP1B3, PDCD6IP, UXS1, TGFBR1, ILF3, TMEM120A, CA2, HIVEP1, SNRNP27, SYTL3, ATP5PB, ABAT, HMGB3, CTBP1, PI4KB, PLCG2, ADARB1, RPL13, RHOB, KMT2A, RPS24, RPLP2, GABARAP, IL21R, CKB, ZBTB10, EIF1B, CETN3, NDUFA10, MDM4, SBF2, PECAM1, ZC3H13, COPS2, RNF19B, GKAP1, FIP1L1, KTN1, PTGES2, SPI1, NPTN, STAMBPL1, ACTR2, IMMT, CLTA, JARID2, PGD, PRELID1, CYSTM1, DOCK2, AFG3L2, MACROH2A1, OCIAD1, TM2D2, GLG1, MYOF, BPTF, PPARD, ARFGAP2, SUCO, NAMPT, SAR1B, RPL36AL, PRELID3B, ATRX, COMMD7, NCOA4, PTP4A1, RPS20, ATP6V1D, SYNM, RCN2, CAP1, TNRC18, CSNK1E, HDIP1, SMARCA5, HORMAD2, ADAT2, RAP1GDS1, EPB42, NDFIP1, SEPTIN7, INPP5F, RBBP6, MFSD1, HSPA8, ANXA11, FLI1, TCEA2, IRF1, MTCH2, F2RL2, TIAM1, TNFAIP3, POLR2F, RASA2, HVCN1, ALOX5, EMC4, RPL31, SNX27, CLIC4, ATP6V1G1, ATXN2, ACOT11, MXD1, DHRS7, DNAJC8, TPD52L2, PCCB, ACSL4, FES, CSTA, SRGN, MESD, CCDC40, FAM168A, ZDHHC6, RNH1, POLR2J, RPS13, ATP5ME, RACK1, LY86, AGPAT4, PSMC4, IKZF3, RPS6KA1, SKP1, ABCB10, PHKG1, CKAP2L, HERPUD2, XPC, ACSL1, VWA8, CD81, TOB2, CCNL1, RFTN1, PSMA7, LEKR1, TAL1, EEF2, PPFIBP1, ARL8B, WDR77, SF3A2, MYO5A, ANGPT2, MICAL3, REV1, PSMB7, NAP1L4, USP40, CD9, COX7A2, RCOR3, CREB3L2, PDIA6, NDUFB8, SERINC3, MXI1, RPL27A, CCDC150, DNAJC7, NACC2, PLK2, CNP, TRAF2, SH3TC1, HMOX1, TXNL1, ARPC3, SDC2, RASSF2, TOB1, CAPN3, DENND1B, PTBP1, HP1BP3, HSBP1, UBE2F, AP1S2, NDUFA6, NRP2, ODF2, ALDH7A1, NARF, SLC37A2, ROCK1, LAPTM5, ACAP2, YBX1, SMURF1, NUDC, SNX1, RPL36, UQCC2, TST, ODC1, SPCS3, YTHDF1, IGF1R, MFSD11, D2HGDH, ATF3, PFDN1, PSMD1, VMP1, LGMN, ARPC2, LETM2, KIAA0513, RAB1A, ICE2, G3BP1, GPN3, PDCD6, DMAP1, DAZAP1, TMEM154, EIF2AK1, PTPN2, TMEM131L, STARD7, HNRNPM, ESYT2, OPTN, AKAP13, OGDH, CDC42, RASGRP1, PSMA6, ILK, HMGB1, SPECC1, ITGA2, SATB1, RAP1A, SSR2, NFKBIE, ACTB, ATP6V1E1, PLD3, SPPL2A, DNAJB12, NAAA, SON, ADGRG3, ANK1, GPR171, EOMES, DARS1, SDHB, ITM2B, UBE2E3, WDR81, STK38L, TRAM1, PSMA5, RTCB, INTS6, TPI1, MDH2, SFPQ, TOPORS, EEF1A1, LRRC42, EIF3M, ADAM10, AP5M1, RAC1, PTPRJ, MTPN, ARPC4, CTSB, MTMR3, PSMG3, CCDC88A, PKIG, NPEPPS, COMMD5, STK26, PKM, ETNK1, SAMSN1, CRIP1, ABCB6, RPS2, PPIB, SOD3, NLRP3, MBD4, VDR, F5, NUCLEOLIN, IL1R2, CBX3, CD74, CDK5RAP2, CISD1, PSMA3, ARL14EP, WDFY4, ATP6AP2, BTF3, EIF3A, HIPK2, STX7, APTX, EZH2, STK17B, OSBPL5, REEP5, ATAD2B, ARF6, SEC13, YWHAE, MEF2A, AKAP9, TDG, PELO, ZFAND6, PAK2, RPS14, LIMA1, RIN3, ERO1A, NCF1, BCLAF1, SPATA13, GNPDA2, MIF, LPP, RRAS2, AGO3, SEMA3C, KLF3, MAPK6, DSTN, ACSBG2, ATP5PF, METAP2, CITED4, SSR3, HSPA5, HHIPL2, ACAA2, ALAS1, ALDH2, RLF, RCOR1, MAPK11, RNF146, BSG, SMAGP, MAST4, UBB, COMMD9, UBE2E2, CTCF, CCT4, ATP2A2, RAP2C, PFDN4, CDADC1, NPC1, FAP, PDHB, TOX2, CCT2, NONO, ATF4, ITGB3, SYNE1, ACVR2A, IRAK2, RAB5A, PDIA3, RPL32, SELENOP, PTPN12, GPR137B, CYCS, DMXL2, CSPP1, SRSF5, RNF135, HERC2, PGK1, STAT6, QSER1, IL1B, RASA3, ABCE1, CDC42BPB, NSD3, PTPN11, TPST2, POLR1D, WDR45B, CD247, VPS29, OAZ2, PSMC5, KRAS, WSB1, LSP1, ERP29, PLCB2, URM1, RPL17, SREK1IP1, ZFAND5, HSPE1, SLC38A2, SUZ12, DGAT2, ARHGEF3, TTC39B, PRKAG1, ETS1, CLCN5, CSRP1, NAV3, EEF1B2, NOL10, ATP6V1C1, FNBP1, COMTD1, JUN, ANXA7, UQCRQ, ITGA4, LLGL2, HIPK3, CYBB, BHLHE40, CDV3, GZMA, ANGEL2, GNS, KLF15, CENPV, RPL35A, PWWP2A, CERT1, SENP5, FBXO32, CANT1, C12orf57, ZEB2, FKBP15, TENT5A, MXD4, IP6K2, CARHSP1, NAA16, DBNL, NDUFA2, LPIN2, AFF2, CFL2, SQSTM1, AEBP2, TSPAN3, GNA13, NDE1, TSPYL6, RPS16, EMP1, EIF3G, PPP3R1, RNF130, EIF3F, CCT3, NTMT1, SEC11C, PTPRE, KCTD10, SELENOS, PPIL1, RPL18A, NFYC, APOO, FLCN, RPAIN, LONRF3, PLCE1, NUDT21, SGPL1, RPL30, TXN, HADH, RFC1, PIP5K1A, ZBTB38, TPM3, SMAP2, SERBP1, PEDS1, SMOX, SPEN, H2AJ, ITGA1, PSMA1, RORA, RANBP1, SNAPC4, YME1L1, ABRAXAS2, RAPGEF6, POLR2I, TGFBI, MOB4, CKAP4, MDH1B, MPHOSPH8, MCTS1, NUB1, DCXR, ATP11A, FUBP3, WDFY2, RCSD1, TNRC6C, ARFIP1, NDUFB10, GNG5, RPS21, CTNNB1, HM13, FLNB, RPS17, TESC, TIAM2, RRAGA, KHDRBS1, KLHDC1, EIF3I, DCTN6, SSH2, RPL9, UQCRB, MARK3, RAB5C, RPL4, DPP4, RNF13, UBE2H, EFHD1, EHD4, FAM3C, TMEM59, INPP4A, PPP1R12A, PLEC, DYNLT3, KMT5A, R3HCC1, ABI3BP, CCL4, ATP5MF, HMGCL, PSMA2, KXD1, CALD1, KDM4B, MDH1, MED12L, PPP3CA, ABHD13, ATP6V0C, PSMD7, CCT8, KATNA1, CTSC, QPCT, PI3, SPAG17, MRPL21, DUSP7, RPL23, HNRNPR, PRKRIP1, DNASE1L3, ZBED1, RPS10, AGPAT2, PAIP1, CD44, NDUFS4, NADK, SNU13, LRPAP1, SPTY2D1, CHORDC1, WASF2, TIMP3, CHFR, PA2G4, CXCR4, BCO1, CDH17, ASNS, RPL29, GCNT4, STK40, NDUFB1, SNRNP40, UBE2G1, PLEKHO1, CSRNP1, LGALS3, DYNC2I1, MPZL1, IL4R, BRD7, ITGB2, NET1, DNAJA2, NDUFB3, OAZ1, CCDC47, ADSS1, SFXN1, PSMD12, SMARCE1, TES, MORC3, YEATS4, REST, S100A11, ITGAV, HDAC1, RAB7A, CNOT1, PHACTR4, MAPK1IP1L, DIXDC1, RNF149, EIF2AK3, CALCOCO2, FLII, AQR, GLIPR2, GOLGA2, EML1, ARHGEF12, GALNT1, QKI, SKAP2, RPL12, SH3BGRL3, VAPB, NFKB1, TXNIP, ABCF2, CAPZA2, PPP1R7, FHL3, EIF4B, LEMD3, LPGAT1, POMP, FRG1, ZCCHC17, LBH, SGK1, CD3G, SNX5, EIF4G3, SUMO2, XPA, AP2M1, SLC6A6, TNIP1, NPL, PLAU, VIM, ITM2A, RPA1, TFIP11, CDC16, ANXA2, DPYSL2, FBXW11, NMRK2, PID1, EMC2, TPP2, HK2, SPCS2, RPN2, TMCO1, RPS12, PARP3, TRIM35, RRAGD, SDCBP, P2RX1, KAZN, HPS5, NRAS, HOPX, VPS33A, PLS3, HNRNPU, UBE2V1, C21orf91, GET4, CUL4B, CISD2, TMEM250, SNRPG, REXO2, RAB28, TLN1, GAPDH, CRTAM, CUX1, MAPRE1, NAA15, GLO1, PSMB4, CIB1, RESF1, DNAJC5, ADIPOR1, CD69, HIVEP2, NUFIP2, COPE, CNDP2, TIA1, PRKAR1A, ZNF276, DDX5, VDAC1, CCDC124, SNX9, SNX2, FYB1, GPI, PELI1, TSPO2, DNAJC19, ILF2, SNX6, MFSD6, MRPS23, ARL6IP5, CLEC16A, FTH1, NACA2, SLC16A6, RIC8B, CNOT4, MAP7D3, CD300LG, ANXA5, MRPL18, TALDO1, THRAP3, PHF6, SNX4, SCAF11, TBC1D8B, LGALS8, RPS11, EDF1, TMF1, SAT1, AIF1L, PTCHD3, CLIC2, TNS1, MPP1, B2M, CAPZB, HPSE, NDEL1, GPC1, PEPD, AP3B1, PPP1R3B, PLIN2, SWAP70, ARF1, ARHGDIA, DCTN3, SAP30, PSMD2, IFNGR2, CTSS, GCG, SLC26A5, NDOR1, COMMD1, BCL2L1, DOCK5, RPS3A, UBAC1, HEXB, ECI2, C8orf44-SGK3, HMG20B, CNIH4, ATP6V0B, MTDH, ENAH, MRPL51, CLIP1, IQGAP1, BLMH, G0S2, CYRIA, IWS1, PPFIA1, NISCH, SVIL, CACUL1, GNAL, ENO1, LAMP2, MITF, RREB1, PIAS3, CCAR1, PLEK, MGST1, SUCLA2, TDRD3, NCF2, AKIRIN2, PTEN, CAB39, CREG1, ITPK1, SSU72, KIFBP, MTHFD2, SNX25, ITSN1, ARL1, ROMO1, CD83, EDEM1, THUMPD3, MEF2C, DENND2C, HIC2, ZC3H12A, ATP6V1B2, CAMSAP2, IPO7, TMED10, RPL14, PSMD4, NELFB, RPL10A, COPS3, CCNI, COQ9, SGMS1, BLVRB, RPL8, ATP5F1C, ATF6, PAK3, PSMG2, PWWP2B, MLXIP, MGAT4A, COX7A2L, ALOX5AP, TCERG1, EZR, NR1D2, BCL6, IMPDH2, APPL2, HACE1, LAMC1, MAP2K1, CHD7, EIF3L, ATP1B1, USP22, ACSS2, CCDC25, NME2, MED6, RPL35, ITSN2, MRPL14, MAST3, PLXNC1, CYRIB, DDX27, RPL15, RBM25, PPDPF, TIMM13, PPP2R2A, PRKCH, ATP5F1E, NKTR, EIF5, PITPNA, RPS8, LCP1, PTPRC, CLCN3, GRB2, RPLP1, NAV1, DYNC2H1, KIAA1210, RPL37, ZBTB20, RAB27B, CTNS, ALS2CL, PSMB1, VCP, FN1, RIN2, LLPH, KIAA0232, PBRM1, HBEGF, ARPC5, RBPJ, SNRPA1, RPL7A, DYNC1LI1, ITPKA, COX7C, PPP4R3B, PSMB2, RSL24D1, ATP5F1A, VSIR, FBXO7, LYSET, MICOS13, INPP5A, P4HA1, RPS23, INIP, STAU1, KLC1, RPL23A, EPB41, RAB6A, HERC1, WNK1, SRSF11, LAPTM4A, URI1, TREM2, KLF7, KLHL6, MTUS1, OSTC, AP3S1, PAG1, MTM1, GATA2, EIF4EBP1, CAPRIN1, PGM2, MYDGF, ARPP19, GLRX3, MORF4L1, EMC6, MCTP2, SLC16A3, DENR, EIF2B4, CHMP2B, BAZ2B, ECHDC2, DCSTAMP, RPLP0, SEC24C, CTDP1, BAZ1A, SURF2, XRCC4, MEIS1, SLC13A3, KDM5B, TFRC, ITPRID2, SDC4, CD164, NASP, TENT2, CCDC62, SYNCRIP, TPM2, RPL34, COPG1, CHMP1B, TUBB1, AIG1, HDLBP, ACKR3, SINHCAF, ZMYND8, ZNF609, SHISA5, THAP4, ATOSA, USO1, GTF2B, SLMAP, PPIG, FUCA1, HSPA9, WDR20, TMEM183A, ATXN7L1, VPS11, RPS25, DGKD, CAMTA1, HSP90AB1, UROD, CMIP, ATP5F1D, CEP112, SPRED1, IFT54, COA8, SETDB1, RAD54L2, SNRPD3, HEBP1, NFKBIA, TAF13, GPATCH11, ARCN1, SOD2, USP15, RBM22, YWHAQ, PHTF2, RGS2, ZNF326, DPP7, SLC12A2, PLEKHM2, FXYD6, NRBF2, ABCA3, CSF1R, MAFK, GUCY1A1, SKIL, PLK3, COXFA4, TNFRSF21, NCOR2, PDCD10, RAD50, GUSB

Column: CTM2-12-e886-s007.xlsx-Red_and_green_macaw-PBMC-Gene
Caption: Table S2. DEGs in cells of different tissues across all species  Click here for additional data file
Genes (1062): RPL5, MTMR12, SUSD6, SPTY2D1, ABHD2, HSPA8, HECTD1, RREB1, AP3D1, ORAI2, OAZ1, RGS18, MICAL3, LARP1, BLNK, SFPQ, CEP85L, RPL12, ANTXR2, PPIA, PAXBP1, MEIS1, MOB1A, PTAFR, MPDZ, SUB1, STK38L, HDGFL3, RIOK3, EDEM3, ARHGDIB, ST7, PPP2CA, JMJD1C, TSPAN3, TNFAIP2, LYST, SMARCA5, CSTA, HDGF, ROCK1, MAPK6, PHF3, SPI1, IPMK, NDUFA11, ETS2, SKP1, EIF4A2, STK4, PGD, SRPK1, EIF4G3, UBR4, TRPV2, UBA52, CD3E, SUMO1, NDUFS4, SFSWAP, TBCA, ACTR3, TLN1, TFRC, VPS13C, SLC4A7, RPL18, BORCS6, ZFP36L1, KIAA1671, CLINT1, RUBCNL, RPS26, PCNX1, TSC22D3, TRPC4AP, TAGLN, RPL8, NR1D2, ECE1, SNX9, NFIA, HVCN1, MBTPS1, RNF20, CELF2, FBXO3, CNOT1, CD63, FAM120A, SF3B1, MAFK, OGDH, RPLP2, CTBP1, CD44, WDFY4, PGLS, SYNE2, PHTF2, NRK, SERF2, TACC3, KATNA1, WASF2, DIAPH2, NDUFA2, SESN1, PLEKHA1, EZR, RPS6, SLC30A9, NCOR1, RUNX3, OGT, ATF4, EHBP1, ANO5, ATRX, APLF, LAPTM4A, SLC24A3, LMAN1, NCOA2, RPL27, ANP32A, MYL6, ABHD12, GPX1, GNPNAT1, RHAG, HHEX, FBXW7, PHRF1, SREK1, CCND2, SLC4A1, PSAP, RPL19, BIRC6, PRPF38B, TKT, NDFIP2, ERCC6, MEF2D, CA13, SRSF10, OTULINL, EBF1, RPL7, TOX2, RPL13A, RBM33, KDM1B, ITPRID2, TMEM154, NCOA4, CBLB, SLC6A4, RPS6KA1, NOP14, BLTP1, HIVEP2, DAD1, FRYL, ENY2, FRRS1, DUSP10, UBE2O, HNRNPLL, ARHGEF18, ILK, CEP57, TARBP1, FCER1G, PCF11, ZNF318, NFKBIA, TP53BP2, NCOA7, DOCK1, GLUL, DBF4, PDLIM5, JUN, DNAJA1, RAB11FIP4, KRAS, CPEB3, NPM1, HMBS, YWHAQ, TMSB4X, FBXO34, SPTB, ADD3, CNOT6, EEF2, NFKB1, RASA2, RPL10A, DLAT, BNIP3L, TSC22D1, CREBRF, FAU, SLC25A6, GALC, ITGA2B, HIC2, HSP90AA1, CSNK2A2, FBN1, ZC3H12D, HERC2, FGD3, FOXP1, MBNL2, CNTRL, MTA1, STMP1, IL4R, RPL18A, EIF5B, PTEN, DAPK1, TESC, CCNDBP1, SLC6A6, PHACTR2, MEF2A, RPL21, DSTN, RPS24, CDKN1B, KIAA0232, PRRC2B, RUNX1T1, ERBIN, RAP1B, NCK2, ARPC4, FYN, SRPK2, SRSF11, CCDC88A, ULK2, RPS21, MPL, CCDC50, DTX2, RPL4, PSD3, ANP32E, CXCR4, DCUN1D2, MRAS, SHOC1, EEF1A1, SAMSN1, THOC2, ESYT2, FGFR1, PPP6R2, ARF1, HMGB1, EIF2AK3, CCND1, ID1, OSBPL8, CEBPD, CD74, RBM39, NUCKS1, PHF20, RAP1A, PDE4B, PRPF40A, CD79B, FOXN3, ST8SIA4, MPHOSPH9, JCAD, SAT1, INPP4B, RAD21, UROD, RPLP1, MAPT, SNX13, SUGT1, GAPVD1, TBC1D4, RPL32, ZFR, FKBP1A, ANKRD44, CTNNBL1, NARF, ARL4A, MOB1B, TLNRD1, INTS11, CYBB, DGKD, EGLN1, AHNAK, REXO1, KDM2B, CEP350, SCD, NOP58, GADD45G, INPP5A, SPTAN1, DUSP7, RPS8, RPL24, ATXN7L1, GALNT7, PPP1CC, TNIP1, RPS17, KLF2, NT5C3A, SRRM1, PNN, TBC1D14, RPL36AL, RPS2, SUPT6H, CTSC, VAPB, UBTD2, TEKT3, SH3BP5, EIF3A, METAP2, BTG1, RPL7A, HPSE, RBL2, PDPK1, ATP5MC3, TCERG1, CDC42BPB, FMNL2, NFE2L2, LAT2, CSF3R, RNF19B, EIF3D, MBOAT1, TOP1, MRPL28, BACH1, UROS, REL, EML4, EVI5, PHIP, RPL15, MYO9B, APPL2, KARS1, RP2, RPS14, TIMP3, NHERF1, LSP1, RPS15A, HNRNPM, LCNL1, MTCH2, RPL13, LBR, RPS16, ZEB2, ARF6, TAF1, COP1, ATOX1, NME2, UBE2H, ALS2CL, PRP4K, ITPR2, GLRX5, EIF5, ARID4A, MESD, G0S2, SLC38A2, SRSF3, SETD1B, TXLNG, CD81, CAST, SESN2, GPR155, EHD3, CHD2, RPL9, RRAS2, BAG3, RAPGEF6, OTULIN, SYNE3, GNL3, RPL6, PDE8A, BASP1, FBRSL1, STK26, SON, BCL11B, NT5DC2, CEBPB, PLAG1, TNRC6B, LMO2, CALCB, CYTIP, NKTR, MYCT1, SDC4, BHLHE41, RPL29, SRSF2, DOCK2, PARP14, PLS3, VASH1, NFKBIZ, SRGN, DNMT3A, SMG7, PTPRC, RASA3, RPL14, MYL9, ITGA6, TXNRD1, RRAGD, SMARCA1, STK10, RPL31, ZBTB18, EEF1B2, MKNK1, TOB2, CDK2AP1, WWP1, CCL4, PPP1R12A, CA2, NDUFC1, CALM2, TRIOBP, FMNL1, SLC38A1, RPSA, SLC25A12, CHD9, PDLIM7, DOCK8, BRWD1, LUC7L, RPL35, ULK1, TPM1, NHERF2, UBE2Q2, ARF4, IRAK2, RB1CC1, RASGEF1A, MTDH, GNA13, ATG14, BTAF1, RHOA, ITCH, PLCG2, HMGB3, CHMP3, RPS29, PLPP2, FLNB, QKI, TMF1, IGF2R, ELL, APP, ZCCHC7, SH3KBP1, RAB8B, ASIC4, ATP5ME, ZFP36L2, CCNI, CC2D1B, LPP, ABCC5, RBM24, DMXL1, RTN4, CAMSAP2, NDUFA7, LARP1B, NAA16, MYCBP2, SLC25A37, BLVRB, TMEM183A, IFI30, HBEGF, PLEK, PRRC2C, RPS3A, YBX1, GNPTAB, AKIRIN2, RICTOR, BTF3, CD99, TCF7, RPS6KA3, EIF3J, RPL3, ATP1B3, BRD7, PLIN2, ST3GAL1, ATP7A, EEF1D, HNRNPU, GAPDH, ARHGAP15, VCL, MN1, DNAJB4, REEP1, PTMA, DDX5, BANK1, RASGRP1, ADAM28, ITGB3, IKZF3, ACTG1, ITPR3, DENND1B, TEF, BAZ1B, HSPA2, ELOC, RSU1, ANO6, TUBB1, VSIR, MYH9, PSIP1, RSRP1, ARPC5, RPL26L1, IKZF1, ADD1, ABCB10, PDIK1L, B3GNT2, PGRMC1, PABPC1, PSME3IP1, AGO2, FTH1, JARID2, ZC3H7A, NFATC3, SUSD1, SYTL3, PPP2R5A, FNBP1, SLF2, RPL30, PI3, SPEN, MMP9, RPS20, SEC11C, BDP1, CREG1, AQP3, PDE3B, RTF1, SSBP2, SLC12A2, CAPRIN1, INSIG1, RPL11, GLS, N4BP2, ARID1B, TIPARP, JAK1, DMAP1, GP9, JADE2, ADCY7, VIM, KTN1, RPS13, ANKRD11, FGD6, ATP1B1, ITM2A, MAPRE2, IKZF2, RPL37, BOK, PBX1, TAGLN2, SBNO2, PPP3CA, OSBPL1A, F13A1, FHL3, WASL, GATA3, TCF12, TTC3, TENT4B, MAP3K2, LPIN2, MDFIC, MRTFA, GATA2, IFIT5, ADAM33, TNFAIP3, EMC8, EHD4, CIRBP, ATF7IP, GTPBP4, PPP1R7, RAI14, MACF1, EGR3, KCNQ1, BLVRA, RPS12, LEMD2, CANX, SMCHD1, TGM2, SPTBN1, TET2, S100A11, TTC39B, RPS27, DAZAP2, CASS4, NNT, ZC3H12A, RPL28, SLC16A6, LCP2, RYBP, DST, USP9X, RPS25, ZBTB38, ACTB, SSH2, ATAD2, RABGAP1L, RPS28, SRSF1, TTC39C, HSPA5, ACTN1, FOSL2, TMED10, CAPZA1, IQGAP2, BCL11A, RPIA, CAP1, ID2, RABEP1, LRP12, EIF1, CD82, UTRN, SUOX, RBM38, SLK, UBN2, TBC1D9B, SSBP3, POU1F1, AKAP9, DARS1, NDUFS7, USP3, NDUFS6, CRY1, RPL34, PLA2G4C, PMAIP1, VHL, KLF6, UBL3, GRK6, PCNP, PPARG, WBP4, HSPD1, IRF2BP2, MYO5A, RUFY1, ABCB7, ITGA4, DMTN, SAMD4A, TOMM20, PITPNC1, UBR5, PELI1, ZRANB2, RAB3IL1, SHISA5, ARAP2, FAM107B, SMAP2, VDAC2, SOX6, GATAD2A, GSE1, SEPTIN9, GPX4, TSPAN12, RPL39, ARID5B, PIAS1, MOB3A, TUBA1A, CPEB4, RPS6KA6, YWHAH, EPB41, ARHGEF3, ATP5F1E, MADD, ITSN2, TAGAP, ITPR1, ZNF217, HPS5, PTMS, HMBOX1, SWAP70, ANKRD10, BAZ2B, UBALD1, DDX17, DDIT4, ZNF335, RBM25, LIMA1, CPOX, RPS3, TBL1X, LYN, SEPTIN7, MIA3, MXI1, NFE2L3, MDM2, RNF126, FBXO32, BTG2, SYNE1, KIAA1191, UBR2, CEMIP2, RAB8A, SLAIN2, CD59, PFKFB3, KMT2C, PSMG1, CRIP1, PRIM1, ACOT7, DEK, ABCB1, RACK1, LRRFIP1, CHD1, P2RY8, NME6, NKAPD1, EIF3H, FGL2, RSBN1L, SKI, NAP1L1, ELMO1, ATF3, CHD7, SMC3, RPS5, SLC43A3, TM9SF2, TXNIP, CDC14B, ZZEF1, ARID4B, PNISR, SH3BGRL3, PLCB2, DYNC1H1, LDLRAD4, GP1BB, DENND6A, TLK1, FBXO11, ASAP1, RPL37A, TM9SF3, CCPG1, RAPGEF2, PIK3R1, IL16, SSR1, USP47, VEGFA, SYNM, SLC7A6, KLHL24, ETS1, C6orf62, RPS15, ITGB2, EDF1, TPM3, TPT1, H2AZ1, RBM5, RPL22, NDUFB9, ITPK1, KLF1, IL1RAP, RPL36, PLEC, ROCK2, CACTIN, ZFAND2A, PPIP5K2, SETBP1, MLKL, ZNF516, RBM18, FBXO9, PIK3AP1, GSN, RPS27A, GRB2, CCP110, TNS1, NDUFA1, RBM26, CNPPD1, PPIG, REEP3, H1-0, B4GALT2, LCP1, PBRM1, TBL1XR1, SLU7, FYB1, EBAG9, SCIN, SLA, ATXN1, MKRN1, BCL9L, KPNA4, NUMB, DHRS7, KCTD12, ZC3H6, NSRP1, CAPZA2, KAT6A, PPM1F, DDX46, RRBP1, NOTCH1, TAX1BP1, GNB4, SORL1, RPLP0, MATK, RFTN1, TMEM150C, NSD1, AFF4, AKAP13, TMEM131L, RNF13, ELOVL5, CEP20, NACA2, CNST, CEBPA, RPL38, AK2, CYSTM1, IRAG2, BICD2, DGKZ, ANK1, NSA2, CAMK2G, STK38, OGA, NFIL3, ARPC2, CD24, RPL17, RNF130, CTSD, PIK3C2A, SOX4, CD9, DUSP1, RGS1, SERBP1, ST8SIA6, RPL35A, LMNA, KLHL6, NCOR2, STK17A, TDRP, ENTPD4, UBE2V1, RBPJ, NUCLEOLIN, ARL6IP5, WNK1, SLTM, CCNL1, YY1, EEF1G, BRD3, AFAP1, IGFBP7, RPS7, CAB39, SYK, SCD5, PUM2, PNRC1, SH3GLB1, FLI1, RPL27A, ARHGEF12, GRK3, NUCB2, B2M, RPL23, CHCHD7, PREX1, RPS23, TNRC6C, RFC1, SH3BGRL, PSMA5, DDX6, SLMAP, MTSS1, RTF2, ZEB1, KPNB1, TMOD4, TAP1, MYLK, CDK5RAP2, ABCE1, TRIB1, PIK3IP1, DOT1L, TMED8, TXN, NOP56, KIF5B, HECW2, SMC4, ATP5MF, IL6ST, NUP50, TGOLN2, F10, HSP90B1, PPP2R5E, VAV3, EPAS1, DCLRE1A, TNRC18, CTSL, AMMECR1, RANBP9, CAT, ANKRD12, HOXA5, LBH, PTPN4, SUSD3, RPS10, CCDC88C, NOP10, HNRNPH1, BACH2, ANXA1, RERE, PUM1, BCL2L1, RPL23A, KLF7, HNRNPA3, CYFIP1, BAMBI, MEF2C, RAC2, ARRDC3, SH3BP2, CELF1, TGFBR2, DGCR2, CYFIP2, SBNO1, PRDX1, ABHD13, PRDM2, CNBP, PHF12, HOXA6, RHCE, TPM4, TPM2, CTSZ, PANK4, XYLT1, CYRIB, VCPIP1, TMEM123
